Paper: PMC8179915
Source: Rummagene, which extracts columns of genes from supplementary tables. Genes are given as human symbols even where the study used another organism, and not in the table's order.

Column: 415_2020_10390_MOESM1_ESM.docx-1-Gene_Symbol
Caption: Electronic supplementary material 1 (DOCX 1081 kb)
Genes (6): ADGRL3 CSMD3 ERBB4 FOXG1 HCN1 LRRC4C

Column: 415_2020_Article_10390.nxml--Gene_symbol
Caption: of eleven patients generated an average of 34 million mapped reads with more than 9**2**  Nuclear gene mutations identified in MELAS syndrome subjectsPOLGNM_001126131.1(POLG):c.3559C>TDGUOKSUCLG2TRNT1LOXHD1NM_144612.6(LOXHD1):c.5813G>ANM_144612.6(LOXHD1):c.1191G>TKCNQ1KCNQ2NEUROD1MYH7
Genes (9): DGUOK KCNQ1 KCNQ2 LOXHD1 MYH7 NEUROD1 POLG SUCLG2 TRNT1
